Paper: PMC7398269
Source: Rummagene, which extracts columns of genes from supplementary tables. Genes are given as human symbols even where the study used another organism, and not in the table's order.

Column: 13071_2020_Article_4268.nxml--Generation
Caption: observed, from 70% in F2, to less than 20% in the latest generations (Fig. **1**)  Development times in immature stages of Anopheles atroparvus during laboratory colonizationLarva to pupaF2F3F4F5F6F7F8F9F10
Genes (8): ATP5PF, F10, F2, F3, F5, F7, F8, F9
